Gene lists read by software from the paper's tables and supplementary files (Rummagene). Names were converted to human gene symbols, whatever the organism studied; row order is not kept.

Genes (40): ATF2, AZIN2, BIRC2, CASP10, CASP8, CHUK, DHX58, ELK1, ENPP1, FADD, FOS, HSP90AA1, HSPA1A, IFIH1, IFIT1, IKBKB, IKBKE, IKBKG, IRAK1, IRAK2, IRAK4, IRF1, IRF2, IRF3, IRF4, IRF5, IRF6, IRF7, IRF8, IRF9, ISG15, JAK1, JUN, MAP2K1, MAP2K2, MAP2K3, MAP2K6, NFKBIA, NFKBIB, NFKBIE
Column: PMIC-26--s001.pdf-0-Abbreviation

Genes (37): EIF2AK2, MAP3K8, MAPK1, MAPK14, MAPK3, MAPK8, MAPK9, MAVS, MYD88, NFKB1, NFKB2, PIAS3, RELA, RELB, RIGI, RIPK1, STAT1, STAT2, STAT3, TAB1, TAB2, TARBP2, TAX1BP1, TBK1, TICAM1, TICAM2, TIRAP, TRADD, TRAF1, TRAF2, TRAF3, TRAF5, TRAF6, TRAIP, TYK2, ULK1, ZBP1
Column: PMIC-26--s001.pdf-1-MAP3K7

Genes (11): ATF2, BIRC2, IFIT1, IRAK2, IRF2, JAK1, NFKBIE, PIAS3, RELB, TAX1BP1, TICAM1
Column: PMIC-26--s001.pdf-2-siRNA_target

Genes (12): CHUK, EIF2AK2, HSP90AA1, HSPA1A, IKBKB, IRF3, IRF7, JAK1, MAP2K3, MAVS, RIGI, TRAF3
Column: PMIC-26--s001.pdf-4-Cellular_protein

Paper: PMC13816493
